Paper: PMC10798960
Source: Rummagene, which extracts columns of genes from supplementary tables. Genes are given as human symbols even where the study used another organism, and not in the table's order.

Column: 41536_2024_349_MOESM1_ESM.pdf-7-PDGFRBTGFB2
Genes (49): ALCAM, BDNF, CCL2, CLU, CST3, CXCL1, CXCL2, CXCL3, CXCL5, CXCL6, CXCL8, DKK1, DKK3, DPP4, ENG, ESM1, FGF2, FST, FSTL3, FURIN, GDF15, GRN, HBEGF, IGFBP3, IGFBP4, IGFBP5, IGFBP6, IL11, IL13RA1, IL6, IL6ST, LGALS3, LIF, METRN, MFGE8, MICA, MIF, MMP2, NID1, PLAUR, POSTN, PTX3, TGFB1, TGFBI, THBS1, TIMP1, TIMP2, VEGFB, VEGFC
